Paper: PMC11046918 (part 4 of 4)
Source: Rummagene, which extracts columns of genes from supplementary tables. Genes are given as human symbols even where the study used another organism, and not in the table's order.

Column: 12967_2024_5211_MOESM6_ESM.xlsx-A_Pseudo-time_diff_genes-Table_S4_Genes_differentially_expressed_across_pseudo-time
Genes (1233): AATF, ABCF1, ABHD17C, ABL2, ABTB1, ACAA2, ACADM, ACOT13, ACSL3, ACTA2, ACTR1B, ACYP1, ADA, ADAM9, ADAR, ADGRE1, ADGRL4, ADI1, ADIPOR1, ADISSP, AGRN, AHCY, AHNAK2, AIP, AJAP1, AKAP12, AKR1B1, ALDH2, ALDOA, ALDOC, AMIGO2, AMOTL2, AMPD3, ANAPC15, ANKRD10, ANKRD28, ANP32E, ANTXR2, ANXA10, AOPEP, AP1B1, AP1S1, AP1S2, AP2B1, AP3S1, APLP2, APP, APPL1, ARG2, ARHGAP18, ARHGAP22, ARHGAP5, ARHGDIB, ARHGEF40, ARID5B, ARL13B, ARL14EPL, ARL6IP6, ARLN, ASAH1, ASAP1, ASCC3, ASF1A, ASNSD1, ASPH, ASPM, ASS1, ATAD2, ATAD5, ATF3, ATG5, ATP13A2, ATP13A3, ATP1A1, ATP2B1, ATP5F1B, ATP5MC1, ATP5MC3, ATP5ME, ATP5MF, ATP6AP2, ATRX, ATXN10, AURKAIP1, AXL, B3GAT3, BACE2, BACH1, BAG1, BAG2, BAG6, BANF1, BASP1, BATF3, BAX, BAZ1B, BBC3, BCAP29, BCL2A1, BCL2L1, BCL2L11, BCL7C, BCLAF1, BEND6, BET1, BEX1, BIN1, BIRC5, BLOC1S2, BLVRA, BLVRB, BMERB1, BNIP3, BNIP3L, BOLA2B, BORCS8, BPGM, BRD7, BRI3, BST2, BZW1, C19orf25, C19orf33, C1QL1, C4orf46, C5orf24, C8orf33, CA9, CACNA1B, CADM1, CALB2, CALD1, CALM2, CALU, CAMK1, CAMK1D, CAMK2N1, CAMLG, CAPG, CASP8, CASTOR1, CATSPER1, CBX1, CBX5, CCDC14, CCDC30, CCDC34, CCDC69, CCL2, CCN1, CCN2, CCNG1, CCNI, CCNL1, CCT8, CD151, CD274, CD300A, CD44, CD46, CD55, CD63, CD68, CD7, CD74, CD82, CDA, CDC42EP1, CDC42EP3, CDCA5, CDCA7, CDH2, CDIPT, CDK11B, CDK2AP1, CDKN1A, CDKN2C, CDKN2D, CDKN3, CEBPD, CEMIP, CENPB, CENPF, CENPK, CENPM, CENPN, CENPU, CENPW, CEP55, CERS2, CFAP36, CFAP97, CHAF1A, CHCHD1, CHCHD7, CHD3, CHD9, CHI3L1, CHID1, CHMP1B, CHMP4B, CHPF, CHPT1, CHRAC1, CHST2, CIB1, CIBAR1, CINP, CISD3, CITED2, CKAP2, CKAP2L, CKLF, CKS1B, CKS2, CLDND1, CLIC4, CLK3, CLMB, CLMP, CLNS1A, CLPTM1L, CLSPN, CLU, CMBL, CMC2, CMSS1, CMTM3, CMTM7, CMTM8, CNN2, CNPY2, CNRIP1, COG3, COL17A1, COL4A1, COL4A2, COMMD4, CORO1B, COTL1, COX16, COXFA4L3, CPNE1, CPNE3, CRABP2, CREB3L2, CREB5, CREM, CRIP2, CRYL1, CSKMT, CSNK1D, CSNK1E, CSNK2B, CSTF3, CTCF, CTHRC1, CTNNA1, CTNNA2, CTNNAL1, CTNNBIP1, CTSA, CTSB, CTSD, CTSF, CTSL, CTSZ, CUL4A, CXCL3, CYB5B, CYREN, CYSTM1, DALRD3, DAP, DARS1, DBP, DCTD, DCTPP1, DCUN1D5, DDA1, DDAH1, DDB2, DDIT4, DDOST, DDX50, DECR1, DEK, DENND2A, DGKG, DHCR7, DHFR, DHPS, DHRS2, DHRS7, DHX9, DIAPH3, DKK3, DLG1, DLGAP4, DMKN, DNAJC9, DNASE1L1, DNER, DNMT1, DOCK4, DPCD, DPP7, DPYSL3, DR1, DRAM2, DSE, DTYMK, DUSP1, DUSP10, DUSP14, DYNC2I2, DYNLT2B, E2F1, EBNA1BP2, ECI2, ECM1, ECT2, EEA1, EEF1A2, EEF1G, EEF2, EGFL7, EGLN1, EHD1, EHD2, EID1, EIF1AY, EIF3B, EIF3D, EIF3E, EIF3H, EIF3J, EIF3L, EIF3M, EIF4A2, EIF4E, EIF5A, EIF5A2, ELOVL5, ELP6, EMC10, EML4, EMP1, ENO1, ENO2, ENOSF1, ENSA, EPB41L2, EPB41L3, EPC1, ERGIC1, ERGIC3, ERH, ERO1A, ERP44, ESCO2, ESRRA, ETHE1, ETS1, ETV5, EVA1B, EVI2A, EXOG, EXOSC6, EXTL2, F11R, FABP5, FADS3, FAM107B, FAM111A, FAM114A1, FAM133B, FAM162A, FAM20C, FAM216A, FAM241A, FAM50A, FANCB, FBXO17, FCRLB, FDFT1, FDPS, FDX1, FDXR, FEN1, FEZ2, FGFR1OP2, FHL2, FIBP, FILIP1, FKBP10, FLT1, FLYWCH2, FN1, FOSB, FOSL1, FOXM1, FOXP1, FSCN1, FST, FSTL1, FTL, FUCA2, FXN, FXYD5, FYRD1, G3BP1, G6PD, GABARAP, GAGE1, GAL, GALNT1, GALNT7, GALNT8, GAPDH, GAS2L1, GAS6, GBP1, GCLM, GCSH, GDF15, GDI1, GDI2, GFER, GGNBP2, GINS2, GJB2, GLIPR2, GLRX, GLRX3, GLS, GLT8D1, GLTP, GMFG, GMNN, GNAI3, GNAS, GNG11, GNPDA1, GOLIM4, GON7, GPAT3, GPATCH4, GPI, GPR87, GPS1, GPSM2, GPX8, GRAMD1B, GRN, GRSF1, GSTM3, GSTO1, GTF2H2, GTSE1, H1-10, H1-2, H1-4, H2AC20, H2AJ, H2AX, H2AZ1, H2AZ2, H2BC21, H4C3, HAS2, HBE1, HBEGF, HCFC1R1, HDHD5, HEBP1, HEG1, HELLS, HERC2, HES1, HEXA, HEXB, HGS, HHIP, HILPDA, HIPK2, HIRIP3, HK1, HK2, HLA-B, HLA-DMA, HLA-DPA1, HLA-DPB1, HLA-DRA, HLA-DRB1, HLA-E, HM13, HMGB1, HMGB2, HMGB3, HMGN2, HMGN3, HMGXB4, HNRNPAB, HNRNPH1, HNRNPM, HOXA10, HOXB2, HPS3, HRAS, HS3ST3A1, HSD11B1, HSD17B10, HSP90B1, HSPA1A, HSPA1B, HSPA8, HSPB1, HSPH1, HYCC1, IAH1, ICAM1, ID1, ID3, IDH2, IDH3G, IFFO1, IFI27, IFI6, IFTAP, IGBP1, IGF2BP3, IGFBP6, IL1B, IL24, IL36B, IL36RN, IL6, ILK, IMMP1L, IMPDH2, INHBA, IRF1, IRF2BP2, IRS2, ISCU, ISG15, ISG20, ISOC2, ITGA10, ITGAE, ITPR1, ITPRID2, JMJD8, JUND, KCMF1, KCNG1, KCNMA1, KDELR1, KDELR2, KDELR3, KDSR, KHSRP, KLF6, KLHL18, KRT15, KRT18, KRT3, KRT7, KRT81, LAIR2, LAMA4, LAMB3, LARP6, LARP7, LAYN, LBH, LDHA, LETM2, LETMD1, LGALS3, LGALS3BP, LIMA1, LIMCH1, LMAN1, LMNB1, LMNB2, LMO4, LOX, LOXL1, LOXL3, LRFN4, LRP10, LRR1, LRRC17, LRRC38, LRRC42, LSM10, LSM6, LSP1, LTA4H, LTBP1, LYPD1, MACROD1, MAD1L1, MAD2L1, MAD2L2, MAGEA3, MAGEA6, MAGEC2, MAGED2, MAGI1, MAGOHB, MAN1A1, MAP2K1, MAP3K7CL, MARCO, MAX, MAZ, MBD2, MBNL1, MBOAT7, MCAM, MCM10, MCM3, MCM4, MCM5, MCUB, MDFIC, MDK, MDM2, MED10, MED19, MED30, MELK, MELTF, METRNL, MGME1, MIMS2, MIS18BP1, MKI67, MLLT11, MME, MMP1, MMP14, MOSMO, MPI, MPST, MRPL1, MRPL10, MRPL11, MRPL13, MRPL15, MRPL20, MRPL23, MRPL34, MRPL35, MRPL4, MRPL55, MRPS14, MRPS28, MSANTD3, MSMO1, MSRB1, MSRB3, MSX1, MT-ATP6, MT-ATP8, MT-CO3, MT-ND1, MT-ND3, MT-ND4L, MT-ND5, MT-ND6, MT1E, MT1F, MT1G, MT1X, MT2A, MTCH2, MTHFD2L, MVK, MXI1, MXRA7, MYBL2, MYC, MYCBP, MYCBP2, MYEOV, MYG1, MYL12A, MZT1, NAA38, NAA50, NADSYN1, NAMPT, NARF, NASP, NAXE, NBEAL1, NBL1, NCAM1, NCOR2, NDRG1, NDUFB1, NDUFB2, NDUFS6, NECTIN2, NECTIN4, NEDD9, NEFL, NEK6, NF2, NFKBIA, NFKBIL1, NFKBIZ, NGLY1, NIFK, NIPSNAP2, NNMT, NOB1, NOG, NOL3, NOP16, NPAS2, NPC1, NPC2, NPEPPS, NR2F1, NR4A1, NR4A2, NRIP3, NRM, NRP2, NSD3, NSMCE1, NTHL1, NTNG1, NUCB1, NUCKS1, NUCLEOLIN, NUDT14, NUDT15, NUDT22, NUSAP1, OAF, OCIAD2, ODC1, OSCAR, OSER1, OSMR, OSR2, OSTF1, OXA1L, P3H3, P4HA1, P4HB, PAEP, PAGE1, PALLD, PALMD, PAM, PAPPA, PAQR4, PARL, PARP1, PARP14, PARP16, PAWR, PAXX, PBDC1, PBK, PCBD1, PCLAF, PCM1, PCNA, PCSK7, PDCD6, PDIA3, PDIA6, PDK1, PDLIM1, PDLIM3, PDLIM5, PDP1, PDPN, PDXK, PEG10, PET100, PEX16, PFKL, PFKP, PGAM1, PGF, PGK1, PGM1, PGM2L1, PHF1, PHF11, PHF14, PHGDH, PHLDA2, PHLDA3, PI3, PIERCE1, PIGT, PINK1, PIP4K2A, PIP4P2, PITPNC1, PKIG, PKM, PKN1, PKN2, PLAAT3, PLAT, PLAUR, PLD1, PLD3, PLEK2, PLIN3, PLOD1, PLOD2, PLPP4, PLS3, PLXNA1, PMP22, PMPCB, PNKD, PNRC1, POC1B, PODXL2, POGLUT2, POLD4, POLE3, POLR3K, POP7, PPA2, PPDPF, PPIE, PPIF, PPIL1, PPP1R12A, PPP1R15A, PPP2R1A, PPP3CA, PRC1, PRCD, PRDX4, PRELID3B, PRKDC, PROCR, PRP4K, PRR7, PRSS3, PSAP, PSAT1, PSMB8, PSMB9, PSMC3IP, PSMD9, PSME3, PSMG3, PTEN, PTMS, PTPMT1, PTPN18, PTPRE, PTPRN, PTPRR, PTS, PTTG1, PTX3, PXDN, PXMP2, PYGL, QSOX1, R3HDM1, RAB20, RAB27A, RAB31, RAB32, RABIF, RAD51C, RAI14, RANBP1, RAP1B, RAP2B, RARS1, RASSF4, RASSF8, RB1, RBBP8, RBCK1, RBMS1, RBPJ, RCC2, RELA, RFC1, RFC3, RGL2, RGS10, RGS2, RGS3, RGS4, RHNO1, RHOB, RIN2, RMI2, RNASET2, RNF114, RNF145, RNH1, RPF2, RPL17, RPP40, RPS10, RRAGA, RRAGC, RRAS, RRBP1, RRM2, RRP15, RRP36, RRS1, RSRC1, RTN4, RTN4RL2, RTRAF, S100A3, S100A4, SAA1, SAC3D1, SAMM50, SAP30, SAT2, SBNO1, SBSN, SCAMP2, SCCPDH, SCG5, SCOC, SDC2, SDCBP, SDCCAG8, SDF2L1, SDHA, SEC13, SEC23A, SEC24A, SELENOH, SELENOW, SEMA4B, SEMA5A, SERINC2, SERINC3, SERPINB6, SERPINB8, SERPINE1, SERPINE2, SERPINF1, SESTD1, SEZ6L2, SFR1, SFRP1, SGCE, SGK1, SH2D2A, SHB, SHISA4, SHKBP1, SHOC2, SIGLEC15, SIVA1, SKA2, SKIL, SLAMF9, SLC12A8, SLC16A3, SLC25A33, SLC2A1, SLC2A3, SLC30A1, SLC35A4, SLC35B2, SLC35D2, SLC38A6, SLC39A10, SLC39A7, SLC44A1, SLC67A1, SLC6A8, SLC75A1, SLCO4A1, SMAD1, SMAP1, SMARCA5, SMARCD1, SMC1A, SMC2, SMC4, SMIM1, SMIM10L1, SMIM12, SMIM13, SMIM30, SMPD1, SND1, SNRNP25, SNRNP27, SNRPF, SNRPG, SNX14, SNX5, SNX7, SNX9, SOCS2, SORBS2, SORBS3, SOX4, SP100, SPACA9, SPATS2, SPC24, SPOCD1, SPOCK1, SPRY2, SPRYD7, SQLE, SQOR, SRD5A3, SRM, SRPK2, SRSF1, SRSF10, SRSF2, SRSF3, SS18L2, SSBP3, SSBP4, SSX1, STAG1, STAMBP, STARD10, STARD4, STAT1, STC1, STC2, STEAP1, STK17A, STK17B, STMN1, STX3, STX8, SUDS3, SUN1, SUN2, SVIL, SVIP, SWI5, SYNGR1, SZRD1, TACC1, TAF7, TAOK3, TCERG1L, TCF19, TCF4, TCIM, TEDC2, TEX29, TFAM, TFDP1, TFF2, TGFA, TGFBR2, TGM2, THAP7, THG1L, THYN1, TIMM13, TIMM8A, TIMP1, TJP1, TK1, TKT, TLCD5, TM2D1, TM4SF19, TM7SF3, TMA16, TMA7, TMBIM1, TMCO1, TMED3, TMEM106C, TMEM107, TMEM109, TMEM126A, TMEM126B, TMEM132A, TMEM134, TMEM154, TMEM158, TMEM176B, TMEM242, TMEM255B, TMEM263, TMEM98, TMPO, TMSB4X, TNC, TNFAIP3, TNFSF15, TNIP2, TNNT1, TOMM5, TOP1, TOP2A, TOPBP1, TP53I3, TPBG, TPD52, TPM1, TPM2, TPO, TPST1, TPST2, TPX2, TRAM1, TRAPPC2L, TRIB3, TRIM44, TRIML2, TRIOBP, TRIQK, TRMT6, TRPT1, TSC22D1, TSEN15, TSG101, TSPAN5, TSPAN9, TSPY10, TSSC4, TTC9C, TUBB2A, TUBB6, TWF1, TWIST2, TXNIP, TXNRD2, TYMS, UBAC1, UBC, UBE2C, UBE2E1, UBE2S, UBE2T, UBE2V2, UBN1, UBXN1, UFSP2, UGP2, UHRF1, UNG, UQCC1, UQCC4, UQCR10, UQCRC2, URM1, USP1, USP12, VAT1, VAT1L, VCL, VCX, VCX3A, VCX3B, VDAC1, VDAC2, VEGFA, VEGFB, VEGFC, VEPH1, VGF, VIM, VMP1, VOPP1, VSTM1, WBP2, WBP4, WDR43, WDR45, WDR45B, WDR54, WDR70, WDR74, WDR82, WFDC3, WIPI1, WSB1, WSB2, WTAP, YAF2, YEATS4, YIF1A, YRDC, ZCCHC10, ZCCHC9, ZDHHC6, ZFAND1, ZFP36, ZFP36L2, ZFP91, ZFYVE21, ZMAT3, ZNF22, ZNF277, ZNF385A, ZNF560, ZNF581, ZNF593, ZNF622, ZNF644, ZNF655, ZNF880, ZNF90, ZNHIT2, ZNRD2, ZP1, ZPR1, ZWINT
